Paper: PMC12599097
Gene lists read by software from the paper's tables and supplementary files (Rummagene). Names were converted to human gene symbols, whatever the organism studied; row order is not kept.

Column: 11658_2025_Article_812.nxml-Table_1-Abbreviation
Genes (15): AMELY DDX3Y EIF1AY KDM5D NLGN4Y PCDH11Y RPS4Y1 RPS4Y2 SRY TBL1Y TGIF2LY TMSB4Y USP9Y UTY ZFY
